Source: Rummagene, which extracts columns of genes from supplementary tables. Genes are given as human symbols even where the study used another organism, and not in the table's order.

Genes (12): ATM BARD1 BRCA1 BRCA2 BRIP1 CHEK2 MRE11 NBN PALB2 RAD50 RAD51 XRCC2
Column: v1.xml-Table_2-Gene

Paper: PMC4336165
